Paper: PMC7789255
Source: Rummagene, which extracts columns of genes from supplementary tables. Genes are given as human symbols even where the study used another organism, and not in the table's order.

Column: 12958_2020_Article_686.nxml--Gene
Caption: expression of genes involved in RA signaling within testicular cells is summerized in Table **1**  The expression of genes involved in RA activity within various testicular tissues/cellsRDH10MouseRDH11ALDH1A1HumanALDH1A2AdultFishALDH1A3CRABP1RatCRABP2STRA6STRA8CYP26B1RARaRARbRARg
Genes (10): ALDH1A1, ALDH1A2, ALDH1A3, CRABP1, CRABP2, CYP26B1, RDH10, RDH11, STRA6, STRA8
